Gene lists read by software from the paper's tables and supplementary files (Rummagene). Names were converted to human gene symbols, whatever the organism studied; row order is not kept.

Genes (5): ATP5PF, F2, F3, F5, FST
Column: 10916_2018_940_MOESM2_ESM.docx-0-K4_protocols_1; 10916_2018_940_MOESM2_ESM.docx-1-FST; 10916_2018_940_MOESM3_ESM.docx-0-K5_protocol_1; 10916_2018_940_MOESM3_ESM.docx-1-FST; 10916_2018_940_MOESM5_ESM.docx-0-JK_protocol_1; and 5 more
Caption: (DOCX 54 kb)

Genes (15): ATP5PF, C12orf57, C2, C3, C4A, C5, C6, C7, C9, F2, F3, F5, KRT10, KRT4, KRT5
Column: 10916_2018_940_MOESM6_ESM.docx-0-Sym_1
Caption: (DOCX 35 kb)

Genes (8): ATP5PF, F2, F3, F5, KRT10, KRT4, KRT5, SLC14A1
Column: 10916_2018_Article_940.nxml--PT
Caption: indexes corresponding to all data sizes as shown Table 6 for O1 and Table **7**  Comparison of all classifiers over different FST’s based on RI for O2F1F2F3F4F5F6

Genes (8): C12orf57, C2, C3, C4A, C5, C6, C7, C9
Column: 10916_2018_Article_940.nxml--CT
Caption: indexes corresponding to all data sizes as shown Table 6 for O1 and Table **7**  Comparison of all classifiers over different FST’s based on RI for O2F1F2F3F4F5F6

Paper: PMC5893681
